Gene lists read by software from the paper's tables and supplementary files (Rummagene). Names were converted to human gene symbols, whatever the organism studied; row order is not kept.

Genes (2434): AAGAB, AARS1, AATF, ABCA4, ABCB6, ABCC2, ABHD18, ABHD4, ABHD6, ABHD8, ABTB2, ACAT2, ACHE, ACSF2, ACSL1, ACSL5, ACSS2, ACTA1, ACVR1, ACVR1B, ACVR1C, ACVRL1, ADAM11, ADAM32, ADAMDEC1, ADAMTSL1, ADAT3, ADCY10, ADGRB2, ADGRE3, ADGRE5, ADGRL1, ADIPOR2, ADM2, ADM5, ADORA1, ADORA2A, ADPRM, ADRA2A, ADRM1, ADSS1, AEBP1, AFG2B, AGAP3, AGBL3, AGER, AGPAT5, AHI1, AHR, AICDA, AIP, AJM1, AJUBA, AK4, AK8, AKAP8L, AKR1B1, AKR7A3, AKR7L, ALDH8A1, ALDOA, ALDOC, ALG2, ALKBH1, ALKBH5, ALKBH6, ALLC, ALOXE3, ALPK2, AMH, AMN, AMPD2, ANAPC16, ANG, ANKDD1A, ANKHD1, ANKRD34A, ANKRD37, ANKZF1, ANXA6, AOC2, AOC3, AOX1, AP1S1, AP1S3, AP3S1, APBA2, APBA3, APC2, APCDD1, APLN, APOA1, APOBR, APOC1, APOE, APOL2, APOL4, APOO, ARF4, ARFGAP3, ARFIP2, ARG2, ARHGAP20, ARHGAP22, ARHGAP24, ARHGEF25, ARHGEF35, ARHGEF5, ARID3A, ARID3B, ARID3C, ARID5A, ARK2C, ARL4A, ARL4D, ARL6, ARL6IP5, ARL8B, ARL9, ARLN, ARSJ, ARSK, ASB12, ASB6, ASCC1, ASF1A, ASGR1, ASIC3, ASIC4, ASMTL, ASPG, ASPHD2, ATF1, ATF3, ATF4, ATG101, ATG12, ATG2A, ATG4D, ATG5, ATG9B, ATP1A1, ATP2B1, ATP2C1, ATP6V0E1, ATP6V1F, ATP6V1G2, ATXN7L2, AURKC, AVIL, AVPI1, AXIN1, AXIN2, AZI2, AZIN2, B2M, B3GALT4, B3GNT4, B3GNT7, B4GALT4, BAAT, BAD, BAG1, BAG3, BAIAP2L1, BAIAP3, BANP, BARX1, BASP1, BBC3, BBIP1, BCAP31, BCAR1, BCAS2, BCAS4, BCL11A, BCL2L10, BCL3, BCL7B, BCL7C, BEGAIN, BEND5, BEST1, BEST4, BET1, BEX3, BICC1, BICDL2, BIRC2, BIRC3, BLMH, BLOC1S2, BLOC1S5, BMP1, BMP8A, BNIP3, BNIPL, BORCS6, BPGM, BPI, BRAF, BRAP, BRF2, BRI3, BRICD5, BRK1, BRMS1, BRSK1, BRSK2, BSCL2, BTBD2, BTG1, BTG2, BTG3, BTN2A1, BUD31, BZW1, C11orf68, C11orf86, C11orf87, C11orf96, C12orf57, C12orf76, C14orf119, C15orf62, C17orf100, C18orf32, C19orf38, C19orf81, C1QTNF1, C1QTNF12, C1R, C1S, C1orf115, C1orf122, C1orf21, C1orf226, C1orf52, C20orf204, C22orf42, C2orf42, C2orf72, C3, C3orf52, C8orf76, C9orf152, C9orf50, C9orf72, CA5B, CABLES2, CABP1, CABYR, CACNA1G, CACNA1H, CACNB1, CALD1, CALHM6, CAMK2N1, CAMK2N2, CAMKV, CAMLG, CAPN12, CAPZA2, CARMIL2, CARS1, CASKIN1, CASP3, CASP9, CAV2, CBARP, CBX1, CBX4, CBX8, CCDC102A, CCDC107, CCDC116, CCDC127, CCDC136, CCDC146, CCDC154, CCDC157, CCDC17, CCDC184, CCDC194, CCDC28A, CCDC28B, CCDC30, CCDC40, CCDC47, CCDC62, CCDC71L, CCDC85A, CCL18, CCL24, CCL28, CCL3, CCL5, CCM2L, CCN3, CCNB1IP1, CCNI, CCNP, CCNYL1, CCPG1, CCR10, CCR4, CCR7, CD19, CD247, CD274, CD300A, CD40, CD44, CD48, CD68, CD7, CD70, CD72, CD74, CD79A, CD79B, CD80, CD82, CD86, CDADC1, CDC26, CDC34, CDC37L1, CDC42EP1, CDC42EP3, CDCP1, CDHR2, CDIP1, CDK11A, CDK16, CDK7, CDK9, CDKL2, CDKL3, CDKN1B, CDKN1C, CDKN2D, CDO1, CDR2L, CEACAM16, CEACAM19, CEBPB, CEBPG, CEBPZOS, CEL, CELF5, CELSR3, CENATAC, CEP112, CEP57, CEP72, CEP95, CERS1, CETN2, CFAP157, CFAP36, CFAP44, CFAP45, CFAP53, CFAP96, CFAP99, CFD, CFDP1, CFH, CFHR1, CGAS, CGN, CHAC1, CHD5, CHKA, CHMP1A, CHMP4B, CHMP7, CHRAC1, CHRM4, CHRNB1, CHRNE, CHST1, CHTOP, CIAO2B, CIB1, CIB2, CIBAR1, CILP2, CISD2, CITED4, CKB, CLCF1, CLDN1, CLDN12, CLDN15, CLDN9, CLDND1, CLEC17A, CLEC18B, CLEC2D, CLGN, CLIC2, CLIP2, CLIP3, CLK1, CLK3, CLK4, CLMB, CLP1, CLPX, CLU, CMTM2, CNBP, CNIH2, CNKSR2, CNOT10, CNOT2, CNPY4, CNTNAP1, COA8, COL17A1, COL1A1, COL1A2, COL20A1, COL5A3, COL9A3, COLEC11, COPB2, COPRS, COQ10A, COQ10B, COQ3, CORIN, COX17, COX7A2L, COXFA4L2, CP, CPA4, CPD, CPE, CPLX1, CPNE4, CPNE9, CPOX, CPT1C, CRADD, CRB2, CRCP, CREB1, CREB3, CREB3L1, CREG1, CREM, CRIP2, CRIP3, CRIPT, CRLF2, CRTC2, CRYAB, CRYGN, CSF2, CSF2RA, CSNK1D, CSNK2A2, CSRNP1, CSRNP2, CSRP2, CST7, CTDP1, CTDSPL2, CTH, CTIF, CTNNA1, CTNNBL1, CTR9, CTRC, CTSW, CTU1, CTXN1, CUL3, CWC25, CXCL1, CXCL13, CXCL14, CXCL16, CXCL2, CXCL3, CXCL5, CXCR4, CXCR5, CYGB, CYP1A1, CYP1B1, CYP26B1, CYP2D6, CYP2E1, CYP2R1, CYP4F3, CYS1, CYSTM1, CYTH3, CYTIP, DAAM1, DAB2IP, DACT3, DAD1, DARS1, DAXX, DBNDD1, DBNDD2, DBP, DCAF4L1, DCAF6, DCP1B, DCUN1D2, DCUN1D3, DCUN1D4, DDAH2, DDIT3, DDIT4, DDR2, DDX41, DDX50, DEDD, DEDD2, DENND2C, DEPP1, DERL1, DGUOK, DHH, DHRS13, DHRS3, DIPK1A, DIPK1B, DLG4, DLGAP3, DLK2, DLL3, DMRT3, DNAAF11, DNAAF2, DNAH17, DNAH7, DNAI3, DNAI4, DNAJA2, DNAJB1, DNAJB2, DNAJB4, DNAJB9, DNAJC1, DNAJC18, DNAJC25, DNAJC27, DNAJC4, DNAJC8, DNASE1L3, DNTTIP2, DOK4, DPCD, DPP4, DPYSL4, DRC5, DRC9, DRD4, DTNBP1, DTX2, DUOX2, DUOXA1, DUSP15, DUSP16, DVL1, DVL2, DYM, DYNC1LI1, DYNC2I1, E2F6, EBF1, EBF4, EBP, ECE1, ECEL1, ECI2, EDARADD, EDEM2, EDIL3, EDNRB, EEF1A2, EEF1AKMT3, EFCAB12, EFCAB8, EFEMP2, EFL1, EFNA1, EFNA3, EFNA5, EFNB2, EGR1, EHD1, EHD2, EID3, EIF1, EIF1B, EIF2S2, EIF4A3, EIF4EBP1, EIF4EBP3, EIF4H, EIF5, ELAVL3, ELK1, ELL2, ELOF1, EMC3, EMC9, EMID1, EMILIN1, EML2, EMP3, ENDOU, ENDOV, ENO1, ENO2, ENSA, ENTHD1, ENTPD1, ENTREP3, EOLA1, EPB41L4B, EPHA8, EPHB3, EPHB4, EPN2, EPOP, EPOR, EPPK1, EPS8L2, EREG, ERF, ERFL, ERO1A, ESCO1, ESPNL, ESRRB, ESYT3, ETF1, ETFDH, ETHE1, ETNK2, ETS2, EVA1B, EVA1C, F12, F8A1, FABP6, FADD, FADS3, FAF1, FAM107B, FAM117B, FAM120AOS, FAM131A, FAM13A, FAM151B, FAM162A, FAM167A, FAM171A2, FAM174B, FAM177A1, FAM184A, FAM186B, FAM193B, FAM209A, FAM209B, FAM220A, FAM222A, FAM227B, FAM229B, FAM241B, FAM3C, FAM43A, FAM50A, FAM53C, FAM81A, FAM89B, FANCE, FANK1, FBXL15, FBXL19, FBXO16, FBXO2, FBXO24, FBXO27, FBXO34, FBXO42, FBXO44, FBXO7, FCAMR, FCGR2A, FCGR2B, FCHSD1, FDPS, FDX1, FEZ1, FGD1, FGF11, FGF13, FGF17, FGF18, FGFBP2, FGFR4, FHDC1, FHL2, FKBP1B, FKBP2, FKBP8, FKBPL, FLCN, FLNC, FLOT1, FLYWCH2, FNBP1, FNDC10, FNDC4, FNDC7, FNTA, FOSB, FOSL1, FOSL2, FOXA1, FOXC1, FOXD2, FOXD3, FOXD4L1, FOXI1, FOXK2, FOXL2, FOXL3, FOXO6, FOXP1, FREY1, FRG1, FRS3, FSCN3, FSD1, FSD1L, FSD2, FSTL3, FTH1, FTL, FUNDC2, FUT3, FXR2, FXYD5, FZD8, FZD9, FZR1, G0S2, G6PD, GABARAP, GADD45B, GAL, GAL3ST1, GAL3ST2, GAPDH, GARIN1A, GARIN1B, GARS1, GAS2L1, GATD3, GBX1, GBX2, GCC1, GCH1, GCHFR, GCKR, GCLM, GCM1, GCNA, GDI1, GDNF, GDPD3, GEMIN7, GGA2, GGPS1, GGT7, GID4, GID8, GIGYF1, GIMAP8, GIPR, GJC2, GK, GLA, GLI1, GLI3, GLUL, GMEB1, GNAO1, GNB2, GNG11, GNL1, GNMT, GNPDA1, GNRH1, GOLGA2, GOLGA6L9, GORASP1, GPANK1, GPATCH3, GPBAR1, GPBP1, GPC1, GPHN, GPI, GPKOW, GPN2, GPR108, GPR132, GPR137, GPR146, GPR157, GPR158, GPR160, GPR161, GPR176, GPR179, GPR35, GPR83, GPRC5A, GPRC5B, GPSM3, GPT2, GPX4, GRAMD1A, GRAMD2B, GRB10, GRIA4, GRIN2C, GRK4, GRK5, GRK7, GRPEL1, GRPEL2, GRSF1, GRTP1, GSDMB, GSDME, GSK3A, GSTM3, GSTO2, GTF2E2, GTF2H1, GTF2IRD1, GUCA1B, GULP1, GYS1, GZMB, GZMM, H1-0, H1-10, H1-2, H2AB1, H2AC6, H2AC8, H2BC11, H2BC12, H2BC15, H2BC18, H2BC26, H2BC4, H2BC5, H2BC6, H2BC7, H2BC8, H4C5, H4C8, HAPLN2, HAPLN3, HAS2, HAX1, HBEGF, HBP1, HCAR2, HCAR3, HCFC1R1, HDGFL2, HDHD5, HEATR4, HEATR9, HEBP2, HECW2, HEPHL1, HERC3, HERPUD1, HES1, HES2, HES4, HES6, HES7, HEXIM1, HEXIM2, HEYL, HGD, HGFAC, HIC1, HILPDA, HINFP, HIVEP2, HK1, HK2, HLA-A, HLA-B, HLA-C, HLA-DQA1, HLA-DQB1, HLA-DRA, HLA-DRB1, HLA-E, HLA-G, HMG20B, HMGA1, HMGCS1, HMOX1, HMOX2, HNRNPC, HNRNPK, HORMAD1, HOXA11, HOXA2, HOXA3, HOXA5, HOXB7, HOXB9, HOXC10, HOXC6, HOXC9, HPD, HPS3, HPX, HRC, HS3ST3A1, HS3ST3B1, HS3ST5, HSBP1L1, HSD17B1, HSD17B7, HSPA1B, HSPA2, HSPA6, HSPA9, HTATIP2, HTR2B, HTRA2, HUNK, HYCC2, ICAM2, ICAM3, ICAM4, IDH1, IER2, IER5, IER5L, IFI6, IFITM10, IFRD1, IFT20, IFT46, IGF2BP1, IGFALS, IGFBP6, IGIP, IGSF8, IGSF9, IK, IKBIP, IL11, IL15, IL17RD, IL18, IL18R1, IL1A, IL1R1, IL23A, IL24, IL32, IL33, IL36G, ILRUN, IMP3, INAFM1, ING1, ING2, INHBA, INHBE, INO80C, INPP5J, INPP5K, INSIG1, INSRR, IP6K2, IPMK, IQCK, IQCN, IRAK1, IRF2BP1, IRF2BP2, IRF2BPL, IRF4, IRX5, ISCA1, ISCU, ISG20, ISL2, ISOC1, ISYNA1, ITGA2B, ITGB3, ITGB4, ITPK1, ITPKC, ITPR3, IZUMO4, JAM2, JMJD6, JPH1, JPH2, JSRP1, JUNB, JUND, KANSL1L, KANSL3, KAT5, KAT8, KAZN, KCNC3, KCND1, KCNE2, KCNE5, KCNF1, KCNG1, KCNH2, KCNJ14, KCNK7, KCNK9, KCNMB4, KCNN2, KCTD11, KCTD7, KDELR1, KDM6B, KDM7A, KEAP1, KHDC4, KHDRBS3, KIAA1191, KIAA2013, KIF5C, KITLG, KIZ, KLC2, KLC3, KLC4, KLF16, KLF2, KLF5, KLHL15, KLHL2, KLHL21, KLHL29, KLHL35, KLHL7, KLK10, KLK14, KNDC1, KPNA5, KRT17, KRT7, KRT86, KRTCAP3, KSR1, KXD1, KYNU, L1CAM, LACTB, LAG3, LAGE3, LAMB3, LAMP3, LAMTOR5, LAT, LBX2, LCMT1, LCP2, LDAF1, LDHA, LDHC, LDLRAD2, LEMD2, LGALS9B, LGALS9C, LGI4, LHFPL6, LHPP, LHX2, LHX4, LIFR, LILRA5, LILRA6, LILRB3, LIMD1, LIME1, LIN37, LMBR1L, LMO4, LNPK, LOC102724200, LOC102724428, LOC114841035, LOC122455342, LOC124904411, LOC728743, LOC730098, LONP1, LOX, LOXL2, LPAR2, LPAR3, LPAR4, LPCAT1, LPO, LRG1, LRP2BP, LRP4, LRRC23, LRRC37B, LRRC39, LRRC42, LRRC56, LRRC73, LRRC8E, LRRFIP2, LRSAM1, LSMEM1, LSMEM2, LTA, LTAP1, LTBP3, LUM, LURAP1L, LY6G5C, LY6G6C, LYG1, LYPD3, LYSMD1, MAB21L3, MACC1, MACROD1, MAD1L1, MAD2L1BP, MADCAM1, MAF1, MAFA, MAFK, MAGEB17, MAGED2, MALT1, MAMLD1, MANBA, MANBAL, MAP1LC3A, MAP1LC3B2, MAP2K1, MAP2K3, MAP2K7, MAP3K12, MAP3K15, MAP3K4, MAP3K9, MAP6D1, MAP7D1, MAPK3, MAPK8IP1, MAPK8IP2, MAPKAPK2, MAPRE3, MAPT, MARCHF3, MARCHF9, MARCKS, MARK3, MARVELD2, MASP2, MAST1, MATCAP2, MATN1, MB21D2, MBOAT7, MC1R, MC5R, MCL1, MCRIP2, MCTP1, MCUR1, MDGA2, ME1, MEA1, MECP2, MED10, MED26, MEI1, MEIS3, MEPCE, MET, METRNL, METTL23, METTL25B, METTL6, MEX3B, MFAP1, MFSD2A, MFSD6L, MGARP, MGAT1, MGAT4C, MGAT5B, MIB2, MID1IP1, MIF, MIMS1, MINPP1, MIOX, MIS18BP1, MISP, MITD1, MKKS, MKLN1, MKNK2, MKRN1, MKRN2, MLF1, MLF2, MLLT11, MLLT3, MLPH, MMAB, MMP11, MMP23B, MMP25, MN1, MOB2, MOB3A, MOB3B, MORF4L1, MORF4L2, MORN3, MOSMO, MPC1, MPC2, MPHOSPH8, MPLKIP, MPP2, MPV17L, MPZ, MRAP2, MREG, MRFAP1, MRFAP1L1, MRGBP, MROH9, MRPL10, MRPL14, MRPL39, MRPL44, MRPS24, MRPS6, MSANTD2, MSC, MSL2, MSS51, MSX1, MSX2, MT1E, MT1F, MT1G, MT1X, MT2A, MTCH1, MTFP1, MTFR1L, MTHFD2, MUC12, MUC13, MUC20, MVK, MXD1, MXRA7, MXRA8, MYADM, MYBPC3, MYBPH, MYCL, MYH10, MYH3, MYH7B, MYL6B, MYO15A, MYPOP, N4BP2L1, N4BP3, NAA35, NAB2, NACAD, NAMPT, NANOS3, NANP, NAPSA, NARF, NAT1, NAT16, NAV2, NAXD, NBPF20, NBPF4, NBPF6, NCF1, NCKAP5L, NCKIPSD, NDEL1, NDFIP1, NDNF, NDRG1, NDUFA7, NDUFAF7, NDUFB9, NEBL, NECTIN3, NEDD4L, NEIL2, NEU1, NEU4, NFIL3, NFKB2, NFKBIA, NFKBIB, NFKBIE, NFKBIL1, NFKBIZ, NGLY1, NHEJ1, NHERF1, NHLH1, NIM1K, NINJ1, NKAP, NKIRAS1, NKPD1, NKX3-1, NKX3-2, NLGN2, NLRP1, NME7, NOA1, NOCT, NOD2, NOSIP, NOTCH3, NOTCH4, NOTUM, NOXRED1, NPC1L1, NPHP1, NPHS1, NPIPA1, NPIPA5, NPIPB15, NPIPB6, NPNT, NPR2, NPRL2, NPTX2, NQO2, NR1D1, NR1H2, NR4A1, NR4A2, NR4A3, NR6A1, NRARP, NRBF2, NRBP1, NRCAM, NRF1, NRG2, NRTN, NRXN2, NSDHL, NSF, NSMAF, NSMCE2, NSMCE3, NT5E, NTN1, NTN5, NTNG2, NUDT17, NUDT4, NUMBL, NUP210L, NUP58, NUPR1, NWD1, NXPH4, OAT, OAZ1, OAZ2, OCEL1, ODAD1, ODAD3, ODAD4, OGFR, OGFRL1, OLFM2, OLFML2A, OLIG1, OLIG2, OR5B12, OR5B2, OSBP, OSER1, OSGIN1, OSGIN2, OSMR, OSR2, OTOF, OTUD5, OTUD7A, OVGP1, OVOL1, OXSM, P3H3, P4HA1, P4HA2, P4HB, PABPC4, PADI2, PAF1, PAIP2, PALM, PANK2, PANX2, PAPPA2, PAPSS2, PAQR6, PAQR7, PAQR9, PARD3, PARD6B, PARP16, PARP6, PARVB, PAX2, PBX3, PBX4, PCBP1, PCBP2, PCBP3, PCDH10, PCDH17, PCGF1, PCGF5, PCMT1, PCNP, PCOLCE, PDCD10, PDE4D, PDE4DIP, PDE6D, PDE6G, PDHX, PDIA2, PDLIM4, PDP2, PDRG1, PDS5B, PDXDC1, PDXK, PDZD4, PDZK1, PEDS1, PELI2, PELI3, PELO, PER1, PERM1, PERP, PEX3, PFDN2, PFDN4, PFN2, PGAM1, PGBD1, PGD, PGF, PGK1, PGM1, PGRMC2, PHACTR1, PHC2, PHF1, PHF13, PHF23, PHF24, PHGDH, PHKG1, PHLDA2, PHLDB3, PHLPP1, PHYHD1, PIAS4, PIERCE2, PIEZO2, PIGA, PIGH, PIK3R5, PIK3R6, PILRA, PIM2, PIM3, PIP4P1, PISD, PIWIL2, PKIA, PKIG, PKM, PKN1, PKNOX1, PKNOX2, PLA1A, PLAC8L1, PLAUR, PLCB1, PLCD3, PLCD4, PLCL2, PLEKHA4, PLEKHA7, PLEKHG3, PLEKHH3, PLEKHM2, PLGRKT, PLOD2, PLXDC1, PLXNB3, PMP22, PNCK, PNLDC1, PNMA2, PNOC, PNPLA1, PNPLA8, POFUT4, POLB, POLN, POLR1D, POLR2H, POMC, POMZP3, POPDC1, POPDC2, POPDC3, POR, PORCN, POU6F1, PPARD, PPFIA4, PPFIBP2, PPID, PPIF, PPIL6, PPME1, PPP1R13L, PPP1R36, PPP1R37, PPP1R3B, PPP1R3E, PPP1R3F, PPP2CA, PPP2R2A, PPP2R2D, PPP2R5B, PPP3CA, PPP3R1, PPP4R2, PQBP1, PRAF2, PRCD, PRDM8, PRDX1, PRDX2, PRDX4, PRDX5, PRICKLE3, PRKAG2, PRKCB, PRKCQ, PRKD2, PRKD3, PRKRA, PRKRIP1, PRMT2, PROB1, PROCA1, PRPSAP1, PRR14, PRR18, PRR32, PRRG2, PRRT1, PRSS27, PRSS35, PRSS53, PRSS57, PRX, PRXL2B, PSD2, PSMA1, PSMA6, PSMD12, PSMD14, PSMD7, PSPC1, PSPN, PTCD1, PTCH2, PTEN, PTGER1, PTGER2, PTGER3, PTGER4, PTGES3, PTGIR, PTGR1, PTGS2, PTH2, PTMS, PTOV1, PTPRH, PTPRU, PTRH2, PTTG1IP, PTX3, PXDC1, PYGM, PYY, QPCTL, QRICH2, QTMAN, R3HCC1, R3HCC1L, RAB11B, RAB13, RAB17, RAB20, RAB26, RAB33A, RAB33B, RAB35, RAB38, RAB39B, RAB3A, RAB3D, RAB40C, RAB9A, RABAC1, RABGEF1, RAC1, RAC3, RAD21, RAD23B, RAET1G, RAF1, RAI14, RALA, RANBP9, RAPGEF3, RAPGEF4, RAPGEF6, RARA, RASAL1, RASD1, RASGEF1A, RASIP1, RASL10A, RASL11A, RAX2, RBAK, RBBP8NL, RBM20, RBM24, RBM7, RBPMS2, RCE1, RCHY1, RCOR2, RDH11, RDX, REEP2, RELB, RELT, REM2, REPIN1, REPS1, RETREG2, RFESD, RFFL, RFPL2, RFX6, RGPD2, RGS16, RGS2, RGS20, RHBDD2, RHBDD3, RHBDL1, RHEB, RHEBL1, RHOB, RHOG, RHOH, RHOV, RHPN2, RIC8B, RICTOR, RILP, RILPL2, RIMS2, RIPK2, RLF, RMC1, RMP24, RND1, RNF10, RNF112, RNF113A, RNF139, RNF145, RNF150, RNF181, RNF187, RNF19B, RNF2, RNF207, RNF208, RNF215, RNF227, RNF4, RNF5, RNF7, RNF8, RNFT2, ROPN1L, ROR2, RORB, ROS1, RP9, RPL10, RPL11, RPL14, RPL21, RPL26, RPL28, RPL29, RPL35A, RPL36, RPL36AL, RPL37, RPL39, RPP21, RPS20, RPS27, RPS27L, RPS28, RPS9, RRAS, RRAS2, RSBN1, RSL1D1, RSL24D1, RSPH10B, RSPH10B2, RSRP1, RTL8A, RTL8B, RUNDC1, RUNDC3B, RUNX1, RUNX1T1, RUNX3, S100PBP, S1PR4, S1PR5, SACK1B, SACK1E, SACK1G, SAFB, SAFB2, SALL4, SAMD1, SAMD5, SAMTOR, SARAF, SARNP, SARS1, SART1, SAT1, SAT2, SAXO3, SAXO4, SBK1, SBSN, SCAMP4, SCARF1, SCARF2, SCN3B, SCN4A, SCT, SCX, SCYL1, SDC4, SDCBP2, SDF4, SEC11A, SEC22B, SEC61G, SEMA3B, SEMA3F, SEMA6B, SEPTIN1, SERGEF, SERINC2, SERP1, SERPINB1, SERPINB2, SERPINB4, SERPINB7, SERPINF2, SERPINI2, SERTAD1, SESN2, SESTD1, SETD1A, SF3B2, SFR1, SFRP1, SGK2, SGSM1, SH2D2A, SH2D3A, SH3BGRL2, SH3BP5, SH3GL1, SH3PXD2B, SHB, SHISA3, SHISA8, SHISAL2A, SHOC1, SIAH1, SIAH2, SIK1, SIPA1L1, SIRAL2, SIRT4, SIX1, SKOR1, SLAMF1, SLAMF9, SLC12A5, SLC16A10, SLC16A13, SLC16A3, SLC16A4, SLC17A5, SLC19A2, SLC1A1, SLC22A1, SLC22A13, SLC22A14, SLC22A17, SLC24A4, SLC25A23, SLC25A4, SLC26A6, SLC28A1, SLC2A1, SLC2A14, SLC2A5, SLC2A6, SLC35B2, SLC35D3, SLC35E3, SLC35F3, SLC36A4, SLC37A3, SLC39A7, SLC39A8, SLC3A2, SLC43A2, SLC44A1, SLC45A1, SLC45A2, SLC4A3, SLC50A1, SLC51B, SLC5A10, SLC5A11, SLC6A12, SLC6A13, SLC6A17, SLC6A20, SLC6A3, SLC6A8, SLC7A11, SLC7A9, SLC8A2, SLC9A3, SLC9A5, SLFNL1, SLU7, SMAD4, SMAD6, SMAD7, SMAP1, SMAP2, SMARCA5, SMARCD3, SMIM13, SMIM24, SMIM29, SMIM3, SMIM38, SMIM5, SMNDC1, SMO, SMOX, SMS, SMTN, SNAI1, SNAI2, SNAP25, SNAP47, SNAP91, SNAPC1, SNORC, SNRNP48, SNTA1, SNW1, SNX16, SNX33, SOX15, SPACA6, SPACDR, SPAG4, SPATA13, SPATA2L, SPATA31F3, SPATA6, SPATS2, SPDEF, SPDYA, SPDYE4, SPHK1, SPIB, SPINT1, SPMIP1, SPMIP4, SPMIP6, SPOCK2, SPOP, SPOPL, SPRYD7, SPSB3, SPTBN1, SPTBN4, SPTSSA, SPTY2D1, SPX, SQOR, SRC, SRCIN1, SRD5A1, SRMS, SRPK3, SRRM3, SRRM5, SSR2, SSTR3, SSU72, ST13, ST18, ST3GAL2, ST6GALNAC2, ST6GALNAC3, ST7, STAP2, STARD10, STARD3NL, STC2, STIP1, STK11, STK17A, STK17B, STK24, STMN4, STON1, STRC, STT3B, STX10, STX11, STX1B, STX5, STX8, STXBP1, SUGCT, SUGT1, SULF2, SUMO2, SUMO4, SUPT5H, SUSD2, SVEP1, SYAP1, SYCE2, SYDE1, SYN1, SYNDIG1L, SYNPO, SYT11, SYT3, SYTL3, TAC3, TAF11L11, TAF1D, TAGLN, TAMALIN, TANK, TARS1, TARS3, TAS1R3, TAS2R20, TATDN1, TATDN2, TBC1D10A, TBC1D17, TBC1D19, TBC1D20, TBC1D22A, TBC1D25, TBC1D3D, TBC1D3F, TBPL1, TBX19, TBX6, TBXAS1, TCAF2, TCAP, TCEA1, TCEA2, TCEAL9, TCFL5, TEAD3, TEKT5, TEKTIP1, TENT4A, TESK1, TESK2, TESPA1, TEX10, TEX29, TFAP2E, TFEB, TFG, TFIP11, TGDS, TGIF1, THAP1, THAP11, THAP3, THAP4, THAP5, THAP8, THEM4, THNSL2, THRA, TIAL1, TIFA, TIGD3, TIGD7, TIMM29, TIMP1, TIMP3, TINCR, TIPRL, TJAP1, TJP3, TKT, TLCD2, TLCD3A, TLE1, TLE2, TLE6, TMC4, TMCO2, TMED1, TMEM102, TMEM119, TMEM120A, TMEM121, TMEM123, TMEM151A, TMEM156, TMEM158, TMEM18, TMEM191B, TMEM191C, TMEM205, TMEM222, TMEM225B, TMEM236, TMEM240, TMEM242, TMEM243, TMEM25, TMEM263, TMEM269, TMEM38A, TMEM38B, TMEM39A, TMEM41A, TMEM45A, TMEM50A, TMEM59L, TMEM70, TMEM81, TMEM88, TMEM9, TMEM91, TMSB10, TMUB1, TNFAIP2, TNFAIP6, TNFAIP8, TNFRSF11A, TNFRSF14, TNFRSF4, TNFSF14, TNFSF9, TNIP1, TNIP2, TNIP3, TNNT1, TNXB, TOB1, TOM1, TOMM20, TOP1, TOX2, TP53RK, TPD52, TPGS1, TPI1, TPPP, TPRA1, TRABD2A, TRAF3IP2, TRAF4, TRAPPC3, TRAPPC5, TRIB3, TRIM11, TRIM24, TRIM35, TRIM36, TRIM39, TRIM4, TRIM63, TRIM7, TRIM72, TRIM73, TRIM74, TRIM9, TRIP10, TRIT1, TRNAU1AP, TRO, TRPA1, TRPC1, TRPT1, TRPV1, TSC22D3, TSC22D4, TSEN34, TSKU, TSLIG2, TSLP, TSPAN1, TSPAN13, TSPAN3, TSPAN33, TSPAN6, TSPAN7, TSPAN9, TSPYL2, TTC33, TTC9C, TTF1, TTYH2, TUBB4A, TUBD1, TUBGCP2, TUFT1, TULP3, TVP23B, TWF1, TWIST1, TXK, TXN, TXNIP, TXNL1, TXNRD1, UAP1, UBA2, UBAP1, UBAP1L, UBC, UBE2D1, UBE2D2, UBE2D3, UBE2E1, UBE2E2, UBE2H, UBE2I, UBE2M, UBE2O, UBE2Q1, UBE2QL1, UBE2R2, UBL4B, UBXN1, UBXN6, UCK1, UCN, UCP3, UGDH, UGP2, UIMC1, ULBP1, ULBP2, UNC119, UNC5CL, UNKL, UPB1, UPK2, USE1, USF1, USP11, USP28, USP3, USP37, USP48, USP50, UXS1, UXT, VAMP1, VAMP2, VAPA, VAPB, VARS2, VAV1, VDAC1, VDAC2, VEGFA, VEGFB, VEGFC, VEGFD, VGF, VHL, VIPR2, VKORC1, VLDLR, VMA22, VMO1, VMP1, VOPP1, VPS33A, VPS37D, VSNL1, VTA1, VWA7, VWCE, WARS1, WASHC1, WASL, WBP1, WBP2, WBP4, WDFY1, WDR13, WDR20, WDR25, WDR45B, WDR54, WDR55, WDR59, WFIKKN1, WNK2, WNK4, WNT10A, WNT11, WNT4, WRAP53, WRNIP1, WTAP, WTIP, XBP1, XCL1, XIRP1, XKR8, XPNPEP1, XPOT, XYLT2, YAF2, YBEY, YES1, YIPF3, YJU2B, YKT6, YPEL4, YWHAQ, YY1, YY1AP1, ZBED8L, ZBTB17, ZBTB2, ZBTB35, ZBTB7B, ZC3H11D, ZCCHC8, ZDHHC11, ZDHHC11B, ZDHHC14, ZFAND2A, ZFAND3, ZFP1, ZFP2, ZFP64, ZFP82, ZFYVE19, ZFYVE28, ZMAT5, ZMYND10, ZMYND12, ZNF10, ZNF114, ZNF124, ZNF133, ZNF140, ZNF143, ZNF148, ZNF182, ZNF200, ZNF205, ZNF212, ZNF222, ZNF225, ZNF230, ZNF232, ZNF233, ZNF250, ZNF251, ZNF263, ZNF267, ZNF274, ZNF277, ZNF286A, ZNF296, ZNF300, ZNF337, ZNF34, ZNF354A, ZNF358, ZNF365, ZNF37A, ZNF383, ZNF394, ZNF404, ZNF425, ZNF433, ZNF444, ZNF454, ZNF473, ZNF48, ZNF487, ZNF503, ZNF511, ZNF547, ZNF555, ZNF574, ZNF579, ZNF581, ZNF600, ZNF620, ZNF622, ZNF628, ZNF653, ZNF668, ZNF672, ZNF674, ZNF763, ZNF768, ZNF771, ZNF775, ZNF816, ZNF843, ZNF865, ZNF92, ZNHIT3, ZP3, ZRANB1, ZRSR2, ZSWIM3, ZSWIM9
Column: mgen-12-01826-s018.xlsx-Hoja1-ID

Paper: PMC13600463 (part 2 of 4)
